Paper: PMC7093993
Gene lists read by software from the paper's tables and supplementary files (Rummagene). Names were converted to human gene symbols, whatever the organism studied; row order is not kept.

Column: 12943_2020_1152_MOESM1_ESM.doc-0-Table_S1_circRNAs_deep_sequencing_in_breast_cancer_tissue_with_different_autophagic_level_1
Caption: survival (DFS) than LC3Low subgroup (HR 2.069, 95% CI 1.059–4.044, P = 0.033, Fig. **S1A**)  Additional file 1. Supplementary Materials and Method. Figure S1. LC3 expression was associated with poor survival of breast cancer. Figure S2. Autophagy induction model in vitro. Figure S3. Clinical significance of linear CDYL in BC. Figure S4. The functional role of circCDYL in BC cell lines. Figure S5. The functional role of linear CDYL in BC cell lines. Figure S6. circCDYL works as a sponge for miR-1275. Figure S7. miR-1275 targets 3’ UTR of ATG7 mRNA. Figure S8. ATG7 and ULK1 protein expression in the SYSMH Cohort 1 with 113 breast cancer patients. Figure S9. The miR-1275 binding power of linear CDYL. Figure S10. Graphic abstract. Table S1. circRNAs deep sequencing in breast cancer tissue with different autophagic level. Table S2. Patient characteristics stratified by expression of linear CDYL. Table S3. miRNAs microarray after circRNA pull down. Table S4. Sequence of siRNA or shRNA used in current study. Table S5. Primers used in current study. Table S6. Probes used in current study
Genes (37): LARGE1, MYOF, ZNF430, SETBP1, DGKD, DLG1, BNC2, CRPPA, LIFR, NAXD, KRABD5, PAN3, CDYL, EFCAB13, CD109, CTBP1, ZEB1, HECTD2, BBS9, SEMA3C, VAPA, TMEM135, EVC2, BANP, DOCK4, GRHL2, SMG1, UIMC1, GRK3, ARHGEF12, STK39, GAS7, KIF2C, YAF2, ARCN1, ANKH, SOBP

Column: 12943_2020_1152_MOESM1_ESM.doc-3-Table_S5_Primers_used_in_current_study
Genes (8): ATG10, ATG7, ULK1, ATG14, ATG4C, ATG4D, GAPDH, ATG3
